Paper: PMC7933820 (part 2 of 4)
Gene lists read by software from the paper's tables and supplementary files (Rummagene). Names were converted to human gene symbols, whatever the organism studied; row order is not kept.

Column: EMMM-13-e13257-s003.xlsx-LCC-Gene_Names
Caption: runs of 45 min and using less than 100 μl of starting material (Dataset **EV2**)  Dataset EV2  Click here for additional data file
Genes (2348): A1BG, A2M, A2ML1, ABCB1, ABCC2, ABCD4, ABHD14A, ABHD14B, ABI1, ABI3BP, ABRACL, ACADM, ACAN, ACAT1, ACAT2, ACE, ACE2, ACLY, ACO1, ACP1, ACP2, ACP3, ACTC1, ACTN1, ACTN4, ACTR1A, ACTR2, ACTR3, ACVR1, ACVR1B, ACY1, ACY3, ADAM10, ADAM22, ADAM8, ADAM9, ADAMDEC1, ADAMTS1, ADAMTS2, ADAMTSL2, ADAMTSL4, ADGRB2, ADGRB3, ADGRF5, ADGRG1, ADGRG2, ADGRG6, ADGRL1, ADGRL2, ADGRL3, ADGRL4, ADH1C, ADH5, ADH6, ADIPOQ, ADIRF, ADM, ADRM1, AFDN, AFM, AFMID, AGA, AGER, AGRN, AGRP, AGT, AHCY, AHNAK, AHNAK2, AHSG, AIF1L, AK1, AK2, AKAP12, AKAP9, AKR1A1, AKR1B1, AKR1B10, AKR1C3, AKR7A2, AKR7A3, AKR7L, ALAD, ALB, ALCAM, ALDH1A1, ALDH1A3, ALDH1L1, ALDH6A1, ALDH7A1, ALDH8A1, ALDH9A1, ALDOA, ALDOB, ALDOC, ALPI, ALPL, ALYREF, AMBP, AMN, AMPH, AMY1A, AMY2A, AMY2B, ANG, ANGPTL1, ANGPTL2, ANGPTL3, ANGPTL6, ANKS4B, ANO6, ANPEP, ANTXR1, ANXA1, ANXA10, ANXA11, ANXA13, ANXA2, ANXA3, ANXA4, ANXA5, ANXA6, ANXA7, AOC1, AOX1, AP1B1, AP2B1, APCS, APEH, APLP1, APLP2, APOA1, APOA2, APOA4, APOB, APOC1, APOC2, APOC3, APOD, APOE, APOF, APOH, APOL1, APOM, APP, APRT, AQP1, AQP2, ARF6, ARG1, ARHGAP18, ARHGDIA, ARHGDIB, ARHGEF10L, ARHGEF38, ARL13B, ARL15, ARL3, ARMH4, ARPC1A, ARPC1B, ARPC2, ARPC3, ARPC4, ARPC5, ARPC5L, ARRB1, ARRDC1, ARSA, ARSB, ARSF, ART3, ASAH1, ASCC3, ASGR1, ASGR2, ASL, ASPA, ASPDH, ASRGL1, ASS1, ATF6B, ATIC, ATOX1, ATP11A, ATP1A1, ATP1B1, ATP5F1A, ATP5F1B, ATP6AP1, ATP6AP2, ATP6V0A1, ATP6V0A4, ATP6V0D1, ATP6V1A, ATP6V1B1, ATP6V1B2, ATP6V1C1, ATP6V1E1, ATP6V1F, ATP6V1G1, ATP6V1H, ATRN, AXL, AZGP1, AZU1, B2M, B3GALNT1, B3GNT2, B3GNT3, B3GNT8, B3GNT9, B4GALT1, B4GALT3, B4GAT1, BAG3, BAIAP2, BAIAP2L1, BAMBI, BANF1, BASP1, BBOX1, BCAM, BCAN, BCAS1, BDH2, BGN, BHMT, BHMT2, BID, BIN1, BKGD, BLMH, BLVRB, BMPR2, BNC2, BOLA2, BPI, BPIFB1, BPIFB2, BPNT1, BPNT2, BRME1, BROX, BSG, BST1, BST2, BTD, BTG3, BTLA, BTN2A2, BTNL3, C11orf52, C16orf89, C18orf63, C19orf33, C1QBP, C1QTNF5, C1R, C1RL, C1S, C1orf116, C1orf159, C1orf56, C2, C3, C3AR1, C4A, C4B, C4BPA, C4BPB, C5, C6, C6orf120, C6orf132, C7, C8A, C8B, C8G, C9, CA1, CA12, CA2, CA4, CAB39, CAB39L, CACNA2D1, CACYBP, CADM1, CADM2, CADM3, CADM4, CAGE1, CALB1, CALCA, CALD1, CALML3, CALML5, CALR, CALU, CAMP, CAND1, CANT1, CANX, CAP1, CAPG, CAPN1, CAPN2, CAPN5, CAPN7, CAPNS1, CAPS, CAPZA1, CAPZA2, CAPZB, CARD18, CARHSP1, CARMIL1, CASP14, CAST, CAT, CBR1, CCDC69, CCL14, CCL15, CCL18, CCN1, CCN2, CCN3, CCN4, CCN5, CCS, CCT2, CCT3, CCT4, CCT5, CCT6A, CCT7, CCT8, CD109, CD14, CD151, CD160, CD163, CD163L1, CD177, CD209, CD248, CD27, CD276, CD2AP, CD300A, CD300C, CD300E, CD300LF, CD300LG, CD320, CD33, CD34, CD38, CD40, CD44, CD46, CD47, CD55, CD58, CD59, CD5L, CD7, CD74, CD81, CD82, CD83, CD84, CD9, CD93, CD99, CD99L2, CDA, CDC37, CDC42, CDH1, CDH11, CDH13, CDH15, CDH16, CDH17, CDH19, CDH2, CDH20, CDH22, CDH3, CDH4, CDH5, CDH6, CDH8, CDHR2, CDHR5, CDK16, CDSN, CEACAM5, CEACAM6, CEACAM7, CEACAM8, CEL, CELSR2, CES2, CETP, CFB, CFD, CFH, CFHR1, CFHR2, CFHR5, CFI, CFL1, CFL2, CFP, CGA, CHGA, CHGB, CHI3L1, CHL1, CHMP1A, CHMP1B, CHMP2A, CHMP2B, CHMP3, CHMP4A, CHMP4B, CHMP4C, CHMP5, CHMP6, CHODL, CHP1, CILP, CILP2, CISD2, CKAP4, CKB, CKMT1A, CLCA4, CLEC10A, CLEC14A, CLEC3B, CLEC4G, CLEC5A, CLEC7A, CLEC9A, CLIC1, CLIC4, CLMP, CLN5, CLPS, CLSTN1, CLSTN3, CLTB, CLTC, CLTRN, CLU, CMBL, CMPK1, CNDP1, CNDP2, CNNM3, CNP, CNTFR, CNTN1, COBLL1, COCH, COL11A2, COL12A1, COL14A1, COL15A1, COL17A1, COL18A1, COL1A1, COL1A2, COL27A1, COL28A1, COL2A1, COL3A1, COL4A1, COL4A2, COL4A5, COL4A6, COL5A1, COL5A2, COL5A3, COL6A1, COL6A2, COL6A3, COL7A1, COL8A1, COLEC12, COMP, COMT, COPA, COPB2, CORO1A, CORO1B, CORO1C, CORO7, COTL1, COX16, COX5B, COX6B1, CP, CPA4, CPAMD8, CPB1, CPB2, CPD, CPE, CPM, CPN1, CPN2, CPNE3, CPNE5, CPNE8, CPPED1, CPQ, CPVL, CPXM2, CPZ, CR1, CRABP2, CRB2, CREB3L2, CREB3L3, CREG1, CRIM1, CRIP1, CRIP2, CRISP3, CRISPLD2, CRK, CRKL, CRNN, CRP, CRTAC1, CRYAB, CRYBG1, CRYBG2, CRYL1, CRYM, CRYZ, CSF1, CSF1R, CSPG4, CSPG5, CSPP1, CSRP1, CST2, CST3, CST4, CST6, CSTA, CSTB, CTBS, CTHRC1, CTNNA1, CTSA, CTSB, CTSC, CTSD, CTSF, CTSG, CTSH, CTSL, CTSO, CTSS, CTSV, CTSZ, CTTN, CUBN, CUL1, CUTA, CXADR, CXCL12, CXCL14, CXCL16, CYB5A, CYB5R2, CYB5R3, CYBA, CYBB, CYBRD1, CYCS, CYFIP1, CYRIB, CYSRT1, CYSTM1, CZIB, DAG1, DAP, DBI, DBNL, DCD, DCHS1, DCN, DCPH1, DCTN1, DCTN2, DCXR, DDAH1, DDAH2, DDB1, DDC, DDI2, DDR1, DDR2, DDT, DDX55, DECR1, DEFA1, DEFA3, DEFA6, DEFB1, DGCR2, DHRS11, DHX9, DKK3, DLK1, DLK2, DLL1, DLST, DMBT1, DMKN, DNAAF1, DNAJA1, DNAJA2, DNAJB1, DNAJC5, DNASE1, DNASE2, DNER, DNM2, DNMBP, DNPH1, DOCK5, DPEP1, DPH3, DPP3, DPP4, DPP7, DPT, DPYS, DSC1, DSC2, DSC3, DSG1, DSG2, DSG3, DSP, DSTN, DYNC1H1, DYNC1I2, DYNC1LI2, DYNC2H1, DYNLL1, DYNLL2, ECM1, EDAR, EDNRB, EEF1A1, EEF1B2, EEF1D, EEF1G, EEF2, EFCAB14, EFEMP1, EFEMP2, EFHD1, EFHD2, EFNA1, EFNA2, EFNA4, EFNA5, EFNB1, EFNB2, EGF, EGFR, EGLN3, EHD1, EHD3, EHD4, EIF2AK3, EIF2S1, EIF2S2, EIF3B, EIF3J, EIF4A1, EIF4B, EIF4H, EIF5A, EIF6, ELAC2, ELANE, ELFN1, ELSPBP1, EMC10, EMCN, EML4, ENDOD1, ENDOU, ENG, ENO1, ENOPH1, ENOSF1, ENPEP, ENPP2, ENPP4, ENPP6, ENPP7, ENSA, ENTPD2, ENTPD6, EPCAM, EPDR1, EPHA1, EPHA10, EPHA2, EPHA4, EPHA7, EPHB2, EPHB3, EPHB4, EPHB6, EPHX1, EPHX2, EPRS1, EPS15L1, EPS8, EPS8L1, EPS8L2, ERAP1, ERBB2, ERBB4, ERCC2, ERN1, ERO1A, ERP29, ERP44, ERVMER34-1, ESAM, ESD, ETF1, EVI2A, EVPL, EZR, F10, F11, F11R, F12, F2, F5, F9, FABP1, FABP2, FABP3, FABP5, FAH, FAHD1, FAM133B, FAM151A, FAM171A1, FAM174A, FAM234A, FAM3A, FAM3B, FAM3C, FAM3D, FASN, FAT2, FAT4, FAU, FBLN1, FBLN2, FBLN5, FBLN7, FBN1, FBN2, FBP1, FBP2, FCAMR, FCER1A, FCER2, FCGBP, FCGR2A, FCGR3A, FCGR3B, FCGRT, FCMR, FCN2, FCRL1, FDPS, FDX1, FETUB, FGA, FGB, FGF9, FGFBP2, FGFR1, FGFR2, FGFR3, FGFR4, FGG, FGL1, FGL2, FKBP1A, FKBP3, FKBP4, FLG, FLG2, FLNA, FLNB, FLNC, FLOT1, FLOT2, FLRT1, FLRT2, FLRT3, FLT4, FMOD, FN1, FN3K, FOLH1, FOLR1, FOLR2, FOLR3, FREM2, FRK, FRZB, FSHB, FSTL1, FSTL3, FTCD, FTH1, FTL, FTO, FUCA1, FUCA2, FURIN, FUT3, FXYD2, FZD1, FZD4, FZD8, G6PD, GAA, GALC, GALE, GALK1, GALM, GALNS, GALNT1, GALNT18, GALNT6, GALNT7, GANAB, GAPDH, GAS1, GAS6, GASK1B, GATM, GBA1, GBE1, GC, GCA, GCHFR, GCLC, GCNT2, GDA, GDF15, GDF7, GDI1, GDI2, GDPD3, GET3, GFPT1, GFRA3, GFUS, GGACT, GGCT, GGH, GGT1, GGT6, GHR, GINM1, GIPC2, GK, GLA, GLB1, GLG1, GLIPR2, GLMP, GLO1, GLOD4, GLRX, GLTP, GLUD1, GLUL, GM2A, GMFB, GMFG, GMPR2, GNA11, GNA13, GNAI1, GNAI2, GNAI3, GNAQ, GNAS, GNB1, GNB2, GNG12, GNG5, GNG7, GNPDA1, GNPTG, GNS, GOLIM4, GOLM1, GORASP2, GOT1, GOT2, GP1BA, GP2, GP5, GP6, GPA33, GPC1, GPC3, GPC4, GPD1, GPD1L, GPHN, GPI, GPKOW, GPLD1, GPNMB, GPR180, GPR37, GPR37L1, GPRC5A, GPRC5B, GPRC5C, GPT, GPX1, GPX3, GPX4, GRB2, GRHPR, GRN, GRTP1, GSN, GSPT1, GSR, GSS, GSTA1, GSTA2, GSTM1, GSTM2, GSTM3, GSTO1, GSTP1, GSTT1, GUCA2A, GUCA2B, GUSB, GYG1, H1-0, H1-2, H1-3, H1-4, H1-5, H4C1, HAAO, HABP2, HAGH, HAMP, HARS1, HAVCR2, HBA1, HBB, HBD, HBG1, HCLS1, HDAC6, HDGF, HDHD2, HEBP1, HEBP2, HEG1, HEPACAM2, HEXA, HEXB, HGD, HGFAC, HINT1, HK3, HLA-A, HLA-B, HLA-C, HLA-DMB, HLA-DQB1, HLA-DRA, HLA-DRB1, HMCN1, HMCN2, HMGA1, HMGB1, HMGB2, HMGN1, HMGN2, HMGN4, HNMT, HNRNPA1, HNRNPA2B1, HNRNPC, HNRNPD, HNRNPK, HNRNPL, HOPX, HP, HPCAL1, HPD, HPGD, HPN, HPRT1, HPX, HRAS, HRC, HRG, HRNR, HS6ST1, HS6ST2, HSP90AA1, HSP90AB1, HSP90B1, HSPA13, HSPA2, HSPA4, HSPA5, HSPA8, HSPA9, HSPB1, HSPD1, HSPE1, HSPG2, HTRA1, HTRA3, HUWE1, HYAL1, HYOU1, ICAM1, ICAM2, ICAM3, ICOSLG, IDH1, IDH2, IDS, IDUA, IFI30, IFNAR1, IFNAR2, IFT25, IGF1, IGF2, IGF2R, IGFALS, IGFBP1, IGFBP2, IGFBP3, IGFBP4, IGFBP5, IGFBP6, IGFBP7, IGFL1, IGFLR1, IGLL1, IGLON5, IGSF11, IGSF8, IGSF9B, IKBKE, IL10RB, IL13RA1, IL17RA, IL18, IL18BP, IL1R1, IL1R2, IL1RAP, IL1RN, IL2RA, IL2RB, IL36A, IL6R, IL6ST, IMPA1, IMPA2, INAFM1, INAFM2, INHBB, INHBC, IQCC, IQGAP1, IQGAP2, IRF2, ISLR, ISM2, IST1, ITFG1, ITGA3, ITGA7, ITGAM, ITGAV, ITGB1, ITGB2, ITGB4, ITIH1, ITIH2, ITIH3, ITIH4, ITIH5, ITLN1, ITM2B, IVL, JAG1, JAM3, JAML, JCHAIN, JSRP1, JUP, KAZALD1, KBTBD11, KCNE5, KCP, KHK, KHSRP, KIAA0319L, KIAA1549, KIF12, KIF5B, KIF5C, KIR2DS1, KIR2DS2, KIRREL1, KIT, KITLG, KL, KLC4, KLK1, KLK10, KLK11, KLK13, KLK2, KLK3, KLK6, KLK7, KLKB1, KLRD1, KLRK1, KNG1, KPNB1, KREMEN1, KRT1, KRT10, KRT13, KRT14, KRT15, KRT16, KRT18, KRT19, KRT2, KRT4, KRT5, KRT6A, KRT6B, KRT6C, KRT7, KRT76, KRT78, KRT8, KRT9, KTN1, L1CAM, L1TD1, LAD1, LAIR1, LAIR2, LAMA2, LAMA3, LAMA4, LAMA5, LAMB1, LAMB2, LAMB3, LAMC1, LAMP1, LAMP2, LAMTOR1, LAMTOR5, LAP3, LASP1, LAYN, LBP, LCAT, LCN1, LCN2, LCP1, LDHA, LDHB, LDLR, LDLRAD3, LEAP2, LECT2, LEPR, LFNG, LGALS1, LGALS3, LGALS3BP, LGALS7, LGALS8, LGALS9, LGMN, LHB, LHPP, LIFR, LILRA3, LILRA5, LILRA6, LILRB1, LILRB2, LILRB4, LIPA, LMAN2, LMNA, LMNB1, LMTK3, LOC102724971, LOX, LPA, LPL, LPP, LRBA, LRG1, LRP1, LRP10, LRP11, LRP12, LRP2, LRRC15, LRRC19, LRRC25, LRRFIP1, LRRN4, LRRN4CL, LSAMP, LSM3, LSR, LTA4H, LTBP1, LTBP2, LTBP3, LTBP4, LTBR, LTF, LUM, LY6D, LY6H, LY75, LY86, LYPD1, LYPD2, LYPD3, LYPD6B, LYPLA1, LYPLA2, LYVE1, LYZ, MACROH2A1, MACROH2A2, MADCAM1, MAGED2, MAL2, MAN1A1, MAN1B1, MAN1C1, MAN2A1, MAN2B1, MAN2B2, MAN2C1, MANBA, MANF, MANSC1, MAP4, MAP7D1, MAPK1, MAPK13, MAPK8IP1, MAPRE1, MARCKS, MARCKSL1, MASP1, MASP2, MAST4, MAT2A, MATN4, MB, MBTPS1, MCAM, MCMBP, MDH1, MDH2, MDK, MEGF8, MEGF9, MELTF, MEP1A, MERTK, MFAP4, MFAP5, MFGE8, MGAM, MGAT1, MGAT2, MGAT5, MGP, MIA2, MIA3, MIEN1, MIF, MINPP1, MIOX, MITD1, MLEC, MME, MMP11, MMP2, MMP24OS, MMP7, MMP8, MMP9, MMRN1, MMRN2, MOCS2, MOG, MPO, MPST, MPZL1, MPZL2, MRC2, MROH2B, MRPL33, MSLN, MSMB, MSN, MSRA, MST1, MT-CO2, MT1F, MT1G, MT1H, MT1X, MTHFD1, MTPN, MUC1, MUC13, MUC20, MUC4, MUC5AC, MUC5B, MUC6, MUCL1, MVB12A, MVP, MXRA5, MXRA7, MXRA8, MYDGF, MYH9, MYL6, MYLK, MYO1C, MYO1D, MYO6, MYOC, MYRF, MYT1, MZB1, NAAA, NACA, NADK, NAGA, NAGK, NAGLU, NAMPT, NAP1L4, NAPA, NAPRT, NAPSA, NAT8, NAXE, NBL1, NCAM1, NCAM2, NCAN, NCCRP1, NCKAP1, NCKAP1L, NCMAP, NCR3LG1, NCSTN, NDRG1, NDRG2, NECTIN1, NECTIN2, NECTIN3, NECTIN4, NEDD8, NEGR1, NENF, NEO1, NEU1, NFASC, NFIC, NGFR, NGLY1, NGRN, NHERF1, NHERF2, NHLRC3, NIBAN1, NID1, NID2, NIT2, NMB, NME1, NME2, NOTCH1, NOTCH2, NOTCH3, NPC1, NPC1L1, NPC2, NPEPPS, NPHS1, NPHS2, NPM1, NPNT, NPR1, NPR2, NPR3, NPTN, NQO2, NRCAM, NRP1, NRP2, NRXN3, NSF, NSFL1C, NSG1, NT5C, NT5C2, NT5E, NTM, NUCB1, NUCB2, NUCKS1, NUCLEOLIN, NUDT1, NUDT5, NUTF2, NXNL1, OAF, OGFOD3, OGN, OGT, OIT3, OLA1, OLFM1, OLFM4, OLR1, OMD, OMG, OPCML, ORM1, ORM2, OSBP, OSCAR, OSMR, OTUB1, OXSR1, P2RX4, P4HB, PABPC1, PACSIN2, PACSIN3, PAFAH1B3, PAH, PAICS, PAK2, PALS1, PAM, PAMR1, PAPLN, PAPPA2, PARD6B, PARK7, PATJ, PAXX, PBLD, PCBD1, PCBP1, PCBP2, PCDH1, PCDH10, PCDH12, PCDH19, PCDH7, PCDH8, PCDH9, PCDHA11, PCDHA12, PCDHA6, PCDHAC2, PCDHB13, PCDHB3, PCDHGB6, PCDHGC3, PCDHGC5, PCK1, PCK2, PCMT1, PCOLCE, PCOLCE2, PCSK1N, PCYOX1, PCYT2, PDAP1, PDCD10, PDCD1LG2, PDCD5, PDCD6, PDCD6IP, PDGFA, PDGFB, PDGFD, PDGFRA, PDGFRB, PDIA3, PDIA4, PDIA6, PDLIM1, PDLIM2, PDLIM5, PDPN, PDXK, PDZK1, PDZK1IP1, PEAR1, PEBP1, PEBP4, PECAM1, PEF1, PEPD, PF4, PFDN6, PFKL, PFN1, PFN2, PGA3, PGAM1, PGC, PGD, PGK1, PGLS, PGLYRP1, PGLYRP2, PGM1, PGM2, PGRMC1, PHACTR4, PHGDH, PHPT1, PI15, PI16, PI3, PI4KA, PIANP, PIGR, PIK3IP1, PILRA, PIP, PIP5K1C, PITHD1, PKLR, PKM, PLA2G15, PLA2G2A, PLAT, PLAU, PLAUR, PLBD1, PLBD2, PLD3, PLEC, PLEKHB1, PLG, PLIN3, PLOD1, PLOD2, PLOD3, PLS1, PLS3, PLSCR1, PLTP, PLXDC1, PLXDC2, PLXNA2, PLXNB1, PLXNB2, PLXNC1, PLXND1, PNP, PNPO, PODXL, PODXL2, POMGNT1, PON1, POR, POTEJ, PPA1, PPA2, PPIA, PPIB, PPIC, PPL, PPME1, PPP1CA, PPP1R16B, PPP1R7, PPP2R1A, PPT1, PPT2, PRADC1, PRAP1, PRCP, PRDX1, PRDX2, PRDX3, PRDX4, PRDX5, PRDX6, PRELP, PRG2, PRG4, PRH1, PRKAR2A, PRKCD, PRKCSH, PRND, PRNP, PROC, PROCR, PROM1, PROM2, PROS1, PROZ, PRR4, PRSS1, PRSS2, PRSS22, PRSS23, PRSS27, PRSS8, PRTN3, PSAP, PSAT1, PSCA, PSG1, PSMA1, PSMA2, PSMA3, PSMA4, PSMA5, PSMA6, PSMA7, PSMB1, PSMB2, PSMB3, PSMB4, PSMB5, PSMB6, PSMB7, PSMC2, PSMC3, PSMC5, PSMD10, PSMD2, PSMD3, PSMD6, PSMD8, PSMD9, PSME1, PSME2, PSPH, PTER, PTGDS, PTGER3, PTGES3, PTGFRN, PTGR1, PTGR2, PTK7, PTPA, PTPN13, PTPN9, PTPRB, PTPRC, PTPRD, PTPRF, PTPRG, PTPRJ, PTPRK, PTPRM, PTPRN, PTPRO, PTPRS, PTPRZ1, PTTG1IP, PUDP, PVALB, PVR, PVRIG, PXDN, PYCARD, PYGB, PYGL, PZP, QDPR, QPCT, QPRT, QSOX1, RAB10, RAB11B, RAB11FIP1, RAB14, RAB18, RAB1A, RAB1B, RAB25, RAB27A, RAB27B, RAB29, RAB2A, RAB35, RAB3B, RAB3D, RAB4A, RAB5A, RAB5B, RAB5C, RAB7A, RAB8A, RAC1, RAC2, RAD23B, RAI14, RALA, RALB, RALGPS2, RAMP3, RAN, RAP1B, RARRES1, RARRES2, RBBP9, RBKS, RBP1, RBP4, RBP5, RCN1, RCN3, RDX, RECK, REG1A, RELT, RENBP, RETN, REXO2, RGMA, RHBDF1, RHBDF2, RHCG, RHOA, RHOC, RHOF, RHOG, RIDA, RNASE1, RNASE2, RNASE3, RNASE4, RNASE7, RNASET2, RNF13, RNF149, RNF150, RNF167, RNF170, RNH1, RNPEP, ROBO4, ROR1, ROR2, RP2, RPL10A, RPL11, RPL12, RPL13, RPL17, RPL19, RPL23, RPL23A, RPL28, RPL29, RPL35A, RPL3L, RPL4, RPL6, RPL7, RPL7A, RPL8, RPLP2, RPN1, RPS10, RPS11, RPS12, RPS13, RPS14, RPS18, RPS19, RPS2, RPS20, RPS21, RPS25, RPS28, RPS3, RPS3A, RPS4X, RPS6, RPS8, RPSA, RRAS, RRAS2, RRBP1, RTN4, RTN4R, RTN4RL1, RTN4RL2, RTRAF, RUVBL1, S100A10, S100A11, S100A12, S100A13, S100A14, S100A16, S100A2, S100A4, S100A6, S100A7, S100A7A, S100A8, S100A9, S100P, SAA1, SAA4, SAMM50, SAT2, SBSN, SCARA5, SCARB2, SCARF1, SCARF2, SCEL, SCG2, SCGB1A1, SCGB1D2, SCIN, SCN1A, SCN2B, SCN3B, SCNN1A, SCNN1G, SCP2, SCPEP1, SCRN1, SCRN2, SCUBE1, SCUBE2, SDC1, SDC2, SDC4, SDCBP, SDCBP2, SDF4, SDK1, SECTM1, SELENBP1, SELENOF, SELENOP, SELL, SEMA4B, SEMA5A, SEMA7A, SEMG1, SEMG2, SEPTIN9, SERBP1, SERPINA1, SERPINA12, SERPINA3, SERPINA4, SERPINA5, SERPINA6, SERPINA7, SERPINB1, SERPINB12, SERPINB13, SERPINB2, SERPINB3, SERPINB4, SERPINB5, SERPINB6, SERPINB8, SERPINC1, SERPIND1, SERPINE2, SERPINF1, SERPINF2, SERPING1, SERPINI1, SET, SEZ6L, SEZ6L2, SFN, SFPQ, SFRP1, SFRP4, SGCA, SGSH, SH3BGRL, SH3BGRL2, SH3BGRL3, SH3RF1, SHBG, SHISA2, SHISA3, SHISA4, SHISA5, SHISA6, SHISA7, SHISA8, SHMT1, SIAE, SIGLEC1, SIL1, SIRPA, SIRPB1, SIRPB2, SKP1, SLAMF1, SLAMF8, SLC10A3, SLC12A1, SLC12A2, SLC12A3, SLC13A2, SLC13A3, SLC15A1, SLC15A2, SLC17A3, SLC1A1, SLC22A2, SLC22A8, SLC23A1, SLC24A2, SLC25A3, SLC25A5, SLC26A4, SLC27A2, SLC28A1, SLC2A2, SLC2A5, SLC31A1, SLC35F6, SLC36A2, SLC38A10, SLC38A4, SLC39A10, SLC39A14, SLC39A5, SLC3A1, SLC3A2, SLC44A1, SLC44A2, SLC44A4, SLC47A1, SLC4A4, SLC5A10, SLC5A12, SLC5A2, SLC6A19, SLIT1, SLIT3, SLITRK1, SLITRK4, SLITRK5, SLK, SLPI, SLURP1, SMARCA5, SMIM24, SMO, SMOC2, SMPD1, SMPDL3A, SMPDL3B, SMR3B, SMS, SNAP23, SNCG, SNED1, SNRPB2, SNX18, SNX9, SOD1, SOD2, SOD3, SORCS2, SORD, SORL1, SORT1, SOST, SPAG9, SPARC, SPARCL1, SPATA7, SPINK1, SPINK5, SPINK7, SPINT1, SPINT2, SPOCK1, SPOCK2, SPOCK3, SPON2, SPP1, SPP2, SPPL2A, SPR, SPRR1A, SPRR1B, SPRR2A, SPRR2D, SPRR2F, SPRR3, SPTAN1, SRGN, SRI, SRL, SRSF2, SRSF3, SSC5D, ST13, ST14, ST3GAL6, ST6GAL1, ST6GAL2, STAB1, STAB2, STC1, STIP1, STK24, STK26, STMN1, STOM, STX3, STX4, STX7, STXBP2, SUB1, SULF2, SULT1A1, SULT1C2, SUMO2, SUMO3, SUSD2, SUSD5, SVIP, SYPL1, SYTL4, TAC3, TACC2, TACSTD2, TAF10, TAGLN2, TALDO1, TBC1D10B, TBC1D4, TBCA, TCN1, TCN2, TCP1, TCTN3, TDRD7, TEC, TERB1, TF, TFF1, TFF2, TFF3, TFG, TFIP11, TFPI, TFPI2, TFR2, TGFBI, TGFBR1, TGFBR2, TGFBR3, TGM1, TGM2, TGM3, TGM4, TGOLN2, THAP4, THBD, THBS1, THBS2, THBS4, THSD7A, THY1, TIMP1, TIMP2, TINAG, TINAGL1, TJP1, TJP2, TKFC, TKT, TLN1, TLR2, TM2D3, TM7SF3, TM9SF2, TM9SF3, TMA7, TMBIM1, TMED1, TMED3, TMED4, TMED9, TMEM106A, TMEM106B, TMEM132A, TMEM192, TMEM25, TMEM273, TMEM51, TMEM59, TMPRSS11B, TMPRSS11D, TMPRSS11E, TMPRSS13, TMPRSS2, TMT1A, TNC, TNFRSF10C, TNFRSF11A, TNFRSF11B, TNFRSF12A, TNFRSF14, TNFRSF17, TNFRSF19, TNFRSF1A, TNFRSF1B, TNFRSF8, TNFSF13B, TNNC2, TNR, TNXB, TOLLIP, TOM1, TOM1L1, TOM1L2, TOR1AIP1, TOR1AIP2, TP53I3, TPD52, TPD52L2, TPI1, TPM1, TPM3, TPM4, TPMT, TPP1, TPST2, TPT1, TRAPPC9, TREH, TREM2, TRHDE, TRIM29, TRIM47, TRIP10, TRPV5, TSG101, TSLIG1, TSN, TSPAN1, TSPAN6, TSPAN8, TSTD1, TTC38, TTLL12, TTN, TTR, TTYH3, TUBA1A, TUBA4A, TUBB, TUBB2A, TUBB4B, TWF1, TWSG1, TXN, TXN2, TXNDC16, TXNDC17, TXNDC5, TXNL1, TXNRD1, TYMP, TYRO3, TYRP1, UACA, UBA1, UBA52, UBB, UBE2I, UBE2L3, UBE2N, UBE2V1, UBQLN1, UBQLN2, UCHL1, UEVLD, UGDH, UGP2, ULBP3, ULK3, UMAD1, UMOD, UNC5C, UNC80, UNKL, UPB1, UPF2, UPK2, UPK3A, URM1, USP14, USP5, USP7, VAC14, VAPA, VASN, VASP, VAT1, VCAM1, VCAN, VCL, VCP, VDAC1, VDAC2, VDAC3, VEGFC, VGF, VIL1, VIM, VIPR1, VIT, VMO1, VNN1, VPS25, VPS28, VPS35, VPS37B, VPS37D, VPS4A, VPS4B, VSIG10L, VSIG2, VSIG4, VSIR, VTA1, VTCN1, VTN, VWA1, VWA5A, VWF, WARS1, WASL, WDR1, WDR7, WFDC1, WFDC2, WIPF2, WNK1, XPNPEP1, XPNPEP2, XRCC5, XYLT1, YBX1, YBX3, YES1, YIPF3, YOD1, YWHAB, YWHAE, YWHAG, YWHAQ, YWHAZ, ZDHHC1, ZFAND2B, ZFPL1, ZG16B, ZNF185, ZNF25, ZNF74, ZP3, ZYX
